Source: Rummagene, which extracts columns of genes from supplementary tables. Genes are given as human symbols even where the study used another organism, and not in the table's order.

Genes (33): ABCA4 ABCC6 AHI1 AIPL1 ARL6 CDH23 CHM CNGA1 CNNM4 COL2A1 CTNNA1 GRK1 GUCA1A HRAS IMPDH1 INPP5E JAG1 KIF11 KLHL7 MERTK NMNAT1 OAT OFD1 PRPF8 PTEN RLBP1 RP2 RPGR RPGRIP1 RS1 SNRNP200 TUB TULP1
Column: 41525_2024_416_MOESM1_ESM.pdf-0-Protein

Genes (20): BRCA1 CNGB3 ERCC6 GNAT1 IDH3B MAPK1 MYO7A PCDH15 PDE6A PDE6B PRPF3 PRPF31 PRPH2 RBP3 RHO RPE65 TIMP3 USH1C USH1G WHRN
Column: 41525_2024_416_MOESM1_ESM.pdf-1-CNGB1

Paper: PMC11130145
